Source: Rummagene, which extracts columns of genes from supplementary tables. Genes are given as human symbols even where the study used another organism, and not in the table's order.

Genes (50): ANGPTL2, ASPN, BICC1, CDH11, CFH, COPZ2, CRISPLD2, CTSK, DCN, ECM2, EDNRA, EFEMP2, EHD2, FBLN1, FBN1, FERMT2, FSTL1, GAS7, GLT8D2, HTRA1, KANK2, LAMA2, LDB2, LRRC17, LUM, MMP2, NAV3, NDN, NID1, OLFML1, OLFML3, OMD, PALLD, PCOLCE, PDGFC, PDGFRB, PDGFRL, PLSCR4, PMP22, RECK, SERPINF1, SPARCL1, SPON1, TCF4, TGFB3, THBS2, ZCCHC24, ZEB1, ZFPM2, ZNF423
Column: oncotarget-06-20604.nxml--Gene_symbol
Caption: In order to identify the genes correlated with LPAR**1**  Highest positively correlated genes (Top50) to LPAR1 in human primary breast tumorsZEB1TCF4HTRA1RECKZCCHC24SPARCL1SPON1DCNGLT8D2ECM2PDGFRLLRRC17EFEMP2FBLN1ZFPM2OLFML1CFHBICC1KANK2PDGFCPLSCR4FBN1MMP2NDNEDNRALDB2GAS7ZNF423FSTL1CRISPLD2CTSKPCOLCEOMDSERPINF1CDH11ASPNNAV3PMP22TGFB3COPZ2LAMA2FERMT2PALLDEHD2LUMOLFML3PDGFRBNID1THBS2ANGPTL2

Paper: PMC4653029
